Paper: PMC13657126
Gene lists read by software from the paper's tables and supplementary files (Rummagene). Names were converted to human gene symbols, whatever the organism studied; row order is not kept.

Column: v1.xml-Table_2-Target
Genes (6): ALCAM, CD44, CDH5, MME, NCAM1, TJP1

Column: v1.xml-Table_3-Gene
Genes (11): ACTA2, ALCAM, ATP1A1, CD44, MME, NCAM1, RPL36AL, SLC4A11, SLC4A4, TBP, TJP1

Column: iovs-67-12-10_s001.docx-0-Unnamed_0
Genes (5): ALCAM, CD44, MME, NCAM1, TJP1
